Paper: PMC6982268
Gene lists read by software from the paper's tables and supplementary files (Rummagene). Names were converted to human gene symbols, whatever the organism studied; row order is not kept.

Column: ijms-21-00237.nxml--Gene_id
Caption: as Snail1, Snail2 and ZEB1 were found to be up-regulated in 8505C Res cells (**Table 1**)  The gene alterations indicative of resistanceKDR (VEGFR)ZEB1SNAI1SNAI2 (Slug)BCL2A1TG (Thyroglobulin)CEACAM1CEACAM4CEACAM5CEACAM6NUPR1
Genes (11): BCL2A1, CEACAM1, CEACAM4, CEACAM5, CEACAM6, KDR, NUPR1, SNAI1, SNAI2, TG, ZEB1
